Paper: PMC12652844
Gene lists read by software from the paper's tables and supplementary files (Rummagene). Names were converted to human gene symbols, whatever the organism studied; row order is not kept.

Column: ijms-26-11149.nxml-Table_2-Candidate_Gene
Genes (10): EIF2S1, EMB, MC1R, NUDCD3, PRMT1, RAMP3, SELENOH, SERPINE3, SHANK2, VSIG1

Column: ijms-26-11149.nxml-Table_4-Candidate_Gene-1
Genes (11): ANKH, APRT, DNAAF8, ENKUR, MAGI1, PLCB4, PLCXD3, RAI14, TPST2, TSPEAR, UMODL1
